Gene lists read by software from the paper's tables and supplementary files (Rummagene). Names were converted to human gene symbols, whatever the organism studied; row order is not kept.

Genes (30): APOE, ARPC4, RPL38, TNRC6B, CSK, RPS6KA1, NUMB, SOD2, TNFRSF1A, OSBPL2, VDAC3, SIN3A, PIGR, RTN3, RPS11, REPS1, SNX11, ADAR, FBXO9, SMARCD2, BOLA2, YBX3, MRPL52, HADH, WDR6, ULK1, TRIM13, CCND1, ZC3H15, RPL27A
Column: 41598_2025_9143_MOESM1_ESM.docx-1-Gene

Genes (13): RPL27A, WDR6, RPL38, CSK, ZC3H15, RPS11, RTN3, CCND1, BOLA2, ARPC4, VDAC3, MRPL52, OSBPL2
Column: 41598_2025_9143_MOESM1_ESM.docx-2-RF-RFE

Genes (22): TNRC6B, NUMB, WDR6, BOLA2, TNFRSF1A, SOD2, CCND1, REPS1, YBX3, ULK1, ZC3H15, CSK, HADH, RPS11, RPL38, ADAR, ARPC4, MRPL52, APOE, RPL27A, RPS6KA1, SIN3A
Column: 41598_2025_9143_MOESM1_ESM.docx-2-SVM-RFE

Genes (10): ARPC4, VDAC3, BOLA2, CCND1, RPL27A, RPL38, RTN3, ZC3H15, OSBPL2, WDR6
Column: 41598_2025_9143_MOESM1_ESM.docx-3-RF-RFE

Genes (11): RPL38, SIN3A, SOD2, TNRC6B, ZC3H15, ARPC4, CCND1, APOE, MRPL52, NUMB, ADAR
Column: 41598_2025_9143_MOESM1_ESM.docx-3-SVM-RFE

Paper: PMC12214719
